Paper: PMC12465344
Source: Rummagene, which extracts columns of genes from supplementary tables. Genes are given as human symbols even where the study used another organism, and not in the table's order.

Column: 13053_2025_Article_322.nxml-Table_1-Unnamed_1
Genes (12): CDH1, CDK4, CDKN1C, CDKN2A, CEBPA, CEP57, CHEK2, CYLD, DDB2, DICER1, DIS3L2, EGFR

Column: 13053_2025_Article_322.nxml-Table_1-Unnamed_2
Genes (12): EPCAM, ERCC2, ERCC3, ERCC4, ERCC5, EXT1, EXT2, EZH2, FANCA, FANCB, FANCC, FANCD2

Column: 13053_2025_Article_322.nxml-Table_1-Unnamed_3
Genes (12): FANCE, FANCF, FANCG, FANCI, FANCL, FANCM, FH, FLCN, GATA2, GPC3, HNF1A, HRAS

Column: 13053_2025_Article_322.nxml-Table_1-Unnamed_4
Genes (12): KIT, MAX, MEN1, MET, MLH1, MSH2, MSH6, MUTYH, NBN, NF1, NF2, NSD1

Column: 13053_2025_Article_322.nxml-Table_1-Unnamed_5
Genes (12): PALB2, PHOX2B, PMS1, PMS2, PRF1, PRKAR1A, PTCH1, PTEN, RAD51C, RAD51D, RB1, RECQL4

Column: 13053_2025_Article_322.nxml-Table_1-Unnamed_6
Genes (11): RET, RHBDF2, RUNX1, SBDS, SDHAF2, SDHB, SDHC, SDHD, SLX4, SMAD4, SMARCB1

Column: 13053_2025_Article_322.nxml-Table_1-Unnamed_7
Genes (11): CDC73, SUFU, TMEM127, TP53, TSC1, TSC2, VHL, WRN, WT1, XPA, XPC

Column: 13053_2025_Article_322.nxml-Table_2-Unnamed_1
Genes (12): BRCA1, BRCA2, BRIP1, CASP8, CBFB, CCND1, CDH1, CDK4, CDK6, CDKN2A, CHEK2, CSMD1

Column: 13053_2025_Article_322.nxml-Table_2-Unnamed_2
Genes (12): CTNNB1, DIRAS3, EGFR, EP300, EPCAM, ERBB2, ERBB3, ERCC4, ESR1, EXOC2, EXT2, FANCC

Column: 13053_2025_Article_322.nxml-Table_2-Unnamed_3
Genes (12): FBXO32, FGFR1, FGFR2, GATA3, GEN1, HERC1, HOXB13, IRAK4, ITCH, KMT2C, KRAS, MAP2K4

Column: 13053_2025_Article_322.nxml-Table_2-Unnamed_4
Genes (12): MAP3K1, MDM2, MED12, MEN1, MLH1, MRE11, MSH2, MSH6, MUC16, MUTYH, MYC, NBN

Column: 13053_2025_Article_322.nxml-Table_2-Unnamed_5
Genes (11): NCOR1, NEK2, NF1, PALB2, PALLD, PBRM1, PCGF2, PIK3CA, PIK3R1, PMS1, PMS2

Column: 13053_2025_Article_322.nxml-Table_2-Unnamed_6
Genes (11): PTEN, PTGFR, RAD50, RAD51, RAD51C, RAD51D, RB1, RET, SEPTIN9, SMAD4, SMARCA4

Column: 13053_2025_Article_322.nxml-Table_2-Unnamed_7
Genes (11): PPM1L, STK11, SYNE1, TGFB1, TP53, TRAF5, VHL, WEE1, XRCC2, XRCC3, ZBED4

Column: 13053_2025_Article_322.nxml-Table_3-Gene
Genes (8): APC, ATM, CHEK2, FANCC, MLH1, MSH6, MUC16, PMS2

Column: 13053_2025_Article_322.nxml-Table_4-Gene
Genes (12): ABRAXAS1, ATM, ATR, CHEK2, ERBB2, FGFR1, MUTYH, NF1, PALB2, RAD51D, SYNE1, XRCC3
